Gene lists read by software from the paper's tables and supplementary files (Rummagene). Names were converted to human gene symbols, whatever the organism studied; row order is not kept.

Genes (10): TXNIP, AMIGO2, IGFBP3, RASL12, ADAMTS9, SEMA7A, NPTX1, DLL4, SERPINE2, HSD17B2
Column: 41598_2019_Article_56955.nxml--D1_TGFβ_vs_D1
Caption: vs D1+ TGF-β for genes included in the confirmation testing are shown in Table **6**  Data summary from RNASeq analysis – D20+ TGFβ vs D1+ TGFβCDKN2BFN1LAMA1MMP1LAMA4SMAD3

Genes (10): ADAMTS19, WFDC1, SPOCK1, TXNIP, LZTS1, ANKRD33B, GPX3, POSTN, ARRDC4, A2M
Column: 41598_2019_Article_56955.nxml--D20_TGFβ_vs_D20
Caption: vs D1+ TGF-β for genes included in the confirmation testing are shown in Table **6**  Data summary from RNASeq analysis – D20+ TGFβ vs D1+ TGFβCDKN2BFN1LAMA1MMP1LAMA4SMAD3

Genes (10): ALDH1A3, SERPINE1, MXRA5, SLC7A14, RGS4, RASL12, ADAMTS9, ADAMTS5, FAM43A, SLC40A1
Column: 41598_2019_Article_56955.nxml--D20_TGFβ_vs_D1_TGFβ
Caption: vs D1+ TGF-β for genes included in the confirmation testing are shown in Table **6**  Data summary from RNASeq analysis – D20+ TGFβ vs D1+ TGFβCDKN2BFN1LAMA1MMP1LAMA4SMAD3

Genes (10): CDC20, BMP4, AURKB, MKI67, KIF18B, HJURP, NEK2, SKA3, SKA1, TTK
Column: 41598_2019_Article_56955.nxml--D20_vs_D1
Caption: vs D1+ TGF-β for genes included in the confirmation testing are shown in Table **6**  Data summary from RNASeq analysis – D20+ TGFβ vs D1+ TGFβCDKN2BFN1LAMA1MMP1LAMA4SMAD3

Genes (6): CDKN2B, SMAD3, LAMA1, MMP1, LAMA4, FN1
Column: 41598_2019_Article_56955.nxml--Gene_Symbol
Caption: vs D1+ TGF-β for genes included in the confirmation testing are shown in Table **6**  Data summary from RNASeq analysis – D20+ TGFβ vs D1+ TGFβCDKN2BFN1LAMA1MMP1LAMA4SMAD3

Paper: PMC6937312
